Paper: PMC5811643
Source: Rummagene, which extracts columns of genes from supplementary tables. Genes are given as human symbols even where the study used another organism, and not in the table's order.

Column: DataSheet1.XLSX-Dataset_New_Set-Name_of_dataset_Upregulated_proteins_56; DataSheet1.XLSX-Dataset_New_Set-Unnamed_3
Caption: The 8**1**  Click here for additional data file
Genes (29): AGRN APOD CHGA CPN1 CTSZ DAG1 DMTN EPB42 F13A1 IGFBP7 ITIH4 JCHAIN LFNG LGMN MMP2 MYL1 PAM PCSK1N PGAM2 PROC PSMD14 RBP4 SNCG SPARCL1 SPP1 SPTA1 SRP54 TMX2 YOD1

Column: DataSheet1.XLSX-Transcription_factor-Analysis_Transcription_factor
Caption: The 8**1**  Click here for additional data file
Genes (129): ARID3A ASCL2 ATF1 ATF3 BACH1 BACH2 BARHL1 BARX1 BARX2 CDX2 CREB1 CTCF DBX1 DBX2 DLX3 E2F1 EBF1 EGR1 EHF ELF2 ELF3 ELK1 EOMES ESR2 ESRRA ETS1 ETV7 FEV FOS FOSB FOXA1 FOXO1 GABPA GATA1 GBX1 GBX2 GFI1 GUCY2D HENMT1 HERPUD1 HMX1 HNF1A HNF4A HOXA3 HOXA5 HOXA7 HOXA9 HOXB13 HOXB4 HOXB6 HOXB7 HOXB9 HOXD8 INSM1 IRF1 ISL2 ISX ITGAL JDP2 JUN JUNB JUND KLF7 LHX3 LHX4 LHX8 MAF MAFB MAFK MEF2A MEIS2 MSX2 MYF5 NFE2 NFIC NFYA NHLH1 NKX2-1 NKX6-1 NOBOX NR1H3 NR4A2 NR5A1 NR5A2 NRF1 ONECUT1 OTX1 PAX4 PAX7 PBX1 PHOX2A PITX1 PLAU POU2F1 POU3F2 POU3F4 POU4F3 POU5F1 POU6F1 PPARG PRRX1 PRRX2 RAB40B RARA RBPJ REST RFX1 RORA RREB1 SF1 SOAT1 SP1 SP4 SPDEF SPI1 SRF STAT1 TAL1 TCF12 TCF3 TEAD1 TGIF1 VAX2 VSX2 ZBTB14 ZBTB18 ZIC1 ZNF143 ZNF513

Column: fcimb-08-00035.nxml--Gene_name
Caption: The 8**1**  Proteins with special higher LFQ intensity value in meningoencephalitis groupMBSPARCRBP4ITIH4CTSL1PTGR1CA3RNASET2PROCCHGASLA-1SRP54LGMNDAG1MYL1CTSZSPP1SNCGPGAM2LFNGLOC100153504LOC733603SLA-2DMTNMMP2PAMPSMD14NRXN2YOD1JCHAINIGFBP7SPARCL1LOC100517145CPN1LOC100153899LOC100156325EPB42TMX2APODDDI2PCSK1NAGRNLOC100624077
Genes (35): AGRN APOD CA3 CHGA CPN1 CTSL CTSZ DAG1 DDI2 DMTN EPB42 IGFBP7 ITIH4 JCHAIN LFNG LGMN MB MMP2 MYL1 NRXN2 PAM PCSK1N PGAM2 PROC PSMD14 PTGR1 RBP4 RNASET2 SNCG SPARC SPARCL1 SPP1 SRP54 TMX2 YOD1

Column: DataSheet2.XLSX-Dataset_down-Name_of_dataset_down; DataSheet2.XLSX-Dataset_down-Unnamed_3
Caption: cellular component contained exosomes (44.3%), lysosome (38.8%), mitochondrion (30.8%), cytoplasm (65.5%), centrosome (17.5%), cytosol (**2**)  Click here for additional data file
Genes (521): AARS1 ABHD11 ACAT2 ACO1 ACO2 ACOT6 ACOT7 ACSBG1 ACTG1 ACTN4 ACTR1A ACTR2 ACTR3 ADD1 ADD3 AGL AGO2 AHCYL1 AHSA1 AK3 ALDH5A1 ALDH6A1 ALDOC AMIGO3 AMPH ANK2 ANP32A ANXA6 AP1B1 AP1M1 AP2A1 AP2A2 AP2B1 AP2M1 AP3M2 APOO APPL1 ARF5 ARF6 ARHGAP1 ARHGDIA ARMC1 ARPC1A ARPC3 ASRGL1 ATP1B2 ATP2B1 ATP2B2 ATP5F1A ATP5F1B ATP5F1C ATP6V0A1 ATP6V0D1 ATP6V1A ATP6V1B2 ATP6V1C1 ATP6V1E1 ATP6V1F ATP6V1G2 BCAN BCAP31 BCKDHA BDH2 BLVRA BPNT1 BSG BUB3 BZW1 C1QBP CA8 CAB39 CACNA2D1 CACYBP CADM3 CADM4 CADPS2 CALB1 CALB2 CALM3 CAMK2A CAND1 CANX CAP1 CBLN1 CCT2 CCT3 CCT4 CCT5 CCT6B CCT7 CCT8 CDC37 CDIPT CDK5 CEP170B CHCHD3 CKB CKMT1A CLIC4 CLTC CNDP2 CNP CNRIP1 COPA COPE COPG2 COPS3 COPS7A COPS8 CORO1B CORO1C COX4I1 COX7A2L CPPED1 CRKL CRYM CS CSE1L CSNK2A1 CSNK2B CSRP1 CTBP1 CUL3 CYFIP1 CYRIA DARS1 DBI DBNL DBT DCTN1 DDAH2 DDB1 DDX1 DDX17 DDX3X DHRS7 DHX15 DLAT DLD DLG1 DLG4 DNAAF10 DNAJC5 DNM1 DNM1L DNM2 DNPEP DPP3 DPYSL2 DPYSL5 DUSP3 DYNLL2 ECH1 EEF1A2 EEF1G EEF2 EHD1 EIF3A EIF3B EIF3E EIF3J EIF4E EIF4H ELAVL1 ELAVL3 ENO2 EPDR1 EPHX2 EPRS1 ETFA EXOC1 FARSA FASN FDPS FH FKBP4 FN3KRP FSCN1 FXYD6 G6PD GALK1 GANAB GBP1 GDI1 GDI2 GFAP GJA1 GLO1 GLRX3 GLS GLUD1 GLUL GMDS GNAI1 GNAI2 GNAI3 GNAQ GNAZ GNB1 GNB5 GPD1L GPD2 GPHN GPM6B GRB2 GSR GSTP1 GSTZ1 GUK1 GYG1 H2AC20 HAGH HAPLN1 HARS1 HDGF HGS HIBADH HINT1 HK1 HMGB1 HMGCL HNRNPA1 HNRNPA2B1 HNRNPA3 HNRNPC HNRNPD HNRNPH1 HNRNPK HNRNPM HNRNPU HOMER3 HPRT1 HRG HSD17B12 HSD17B8 HSP90AB1 HSPA1A HSPA2 HSPA4 HSPA4L HSPA8 HSPA9 HSPH1 HUWE1 IARS2 IDH1 IDH3G IGSF8 ILF2 IMPA1 INA INMT INPP1 INPP5A ISOC1 ITPR1 ITPR3 IVD KARS1 KCTD12 KHDRBS1 KHSRP KIF5C KRAS KTN1 L1CAM LANCL1 LAP3 LGALSL LMNB1 LMNB2 LRPAP1 LRPPRC LSM8 MACF1 MAG MAN2C1 MANF MAOB MAP1A MAP1B MAP1LC3A MAP1LC3B MAP2 MAP2K1 MAP2K2 MAP4 MAPRE3 MAPT MATR3 MDH2 MGLL MIF MSN MVP MYG1 MYH14 NAPA NARS1 NAXE NCAM1 NDRG1 NDRG2 NDUFA10 NDUFA12 NDUFA6 NDUFA9 NDUFB10 NDUFB6 NDUFB9 NDUFS1 NDUFS2 NDUFS7 NDUFV1 NDUFV2 NECAP1 NEFH NEFL NEFM NEGR1 NFASC NIPSNAP3B NME3 NNT NPEPPS NPTN NQO1 NRCAM NSF OCIAD1 OGDH OSGEP OTUB1 P4HB PACSIN1 PAFAH1B1 PAFAH1B2 PAFAH1B3 PARK7 PCBP1 PCBP2 PCYOX1 PDHB PDHX PEBP1 PFKL PGAM1 PGAM5 PGLS PGM1 PHB1 PHB2 PHYHIP PI4KA PICALM PIN1 PITHD1 PITPNA PITPNM1 PKM PLEC PON1 PON2 PPA1 PPME1 PPP1CA PPP1R7 PPP2R5C PPP3CA PRDX3 PRDX5 PRKAR2A PRKCSH PSAT1 PSD3 PSIP1 PSMC1 PSMD1 PSMD12 PSMD13 PSMD2 PSMD3 PSMD5 PTGR2 PTPRZ1 PVALB PYGB PYGL PYGM RAB10 RAB11B RAB1A RAB2A RAB3C RAB6A RAB7A RABGGTB RAD23B RALA RAP1GDS1 RBMX RGN RHOA RPL12 RPRD1B RPS19 RPS2 RPS3A RPS4X RRAS RTCA RTCB RTN1 RTN4 RTRAF S100A14 SAE1 SCCPDH SCP2 SCRN1 SDHA SDHB SEC22B SEPTIN3 SEPTIN4 SEPTIN5 SEPTIN6 SEPTIN7 SEPTIN8 SET SGTA SH3GL2 SH3GLB2 SKIC8 SLC12A5 SLC17A7 SLC1A2 SLC1A6 SLC25A11 SLC25A22 SLC25A3 SLC25A4 SLC25A5 SLC2A3 SLC4A10 SNAP25 SNAP91 SNCB SNRNP200 SNX2 SPAG8 SPTAN1 SPTBN1 SRM SRSF7 STIP1 STRAP STX12 STX1A STXBP1 STXBP5 SV2A SYN1 SYN2 SYNJ1 SYP SYT1 TARDBP TBCD TCEA1 TCP1 THOC5 TIPRL TMED9 TNC TNR TPD52 TPI1 TPP2 TPPP TPR TSN TST TUBA1B TUBA4A TUBB TUBB3 TUBB4A TWF1 TXNDC12 TXNL1 UBA1 UBE2I UBR4 UCHL3 UQCRC1 UQCRC2 USO1 USP5 USP9X VARS2 VAT1L VCAN VDAC3 VIM VPS26A VPS29 VPS35 VSNL1 WARS1 WDR1 XPNPEP1 XPO1 XPO5 XPO7 YWHAB YWHAG YWHAH YWHAQ YWHAZ ZNF207

Column: DataSheet2.XLSX-Transcription_factor-Analysis_Transcription_factor
Caption: cellular component contained exosomes (44.3%), lysosome (38.8%), mitochondrion (30.8%), cytoplasm (65.5%), centrosome (17.5%), cytosol (**2**)  Click here for additional data file
Genes (188): ARID3A ARNT ASCL2 ATF1 ATF3 ATF4 ATF6 BACH1 BACH2 BARHL1 BARX1 BARX2 BSX CDX2 CEBPD CREB1 CRX CTCF CUX1 DBX1 DBX2 DLX2 DLX3 DLX5 DMBX1 E2F1 E4F1 EBF1 EGR1 EHF ELF1 ELF2 ELF3 ELK1 EN1 EOMES ESR1 ESR2 ESRRA ESX1 ETS1 ETV7 FEV FOS FOSB FOXA1 FOXC1 FOXD1 FOXD3 FOXJ2 FOXK1 FOXO1 GABPA GATA1 GBX1 GBX2 GFI1 GLI1 GSC GUCY2D HENMT1 HERPUD1 HMX1 HNF1A HNF4A HOXA10 HOXA13 HOXA3 HOXA5 HOXA7 HOXA9 HOXB13 HOXB3 HOXB4 HOXB6 HOXB7 HOXB8 HOXB9 HOXC10 HOXC6 HOXC9 HOXD10 HOXD8 HSF1 INSM1 IRF1 ISL2 ISX ITGAL JDP2 JUN JUNB JUND KLF7 LHX3 LHX4 LHX8 LMO2 MAF MAFB MAFK MEF2A MEIS2 MNX1 MSX1 MSX2 MYC MYF5 NANOG NFE2 NFIC NFYA NHLH1 NKX2-1 NKX3-1 NKX6-1 NOBOX NR1H3 NR1H4 NR4A2 NR5A1 NR5A2 NR6A1 NRF1 ONECUT1 OTX1 OTX2 PATZ1 PAX4 PAX5 PAX6 PAX7 PBX1 PDX1 PHOX2A PITX1 PITX3 PKNOX1 PLAU POU2F1 POU3F2 POU3F3 POU3F4 POU4F3 POU5F1 POU6F1 PPARA PPARG PRRX1 PRRX2 RAB40B RARA RBPJ REST RFX1 RORA RREB1 RUNX2 RXRA SF1 SOAT1 SOX1 SP1 SP4 SPDEF SPI1 SRF STAT1 TAL1 TBX5 TBXT TCF12 TCF3 TEAD1 TFAP2A TFAP4 TGIF1 TLX2 TP53 VAX2 VSX2 YY1 ZBTB14 ZBTB18 ZEB1 ZIC1 ZNF143 ZNF513
